Source: Rummagene, which extracts columns of genes from supplementary tables. Genes are given as human symbols even where the study used another organism, and not in the table's order.

Genes (7): KIR2DL1, KIR2DL3, KIR2DL4, KIR2DS4, KIR3DL1, KIR3DL2, KIR3DL3
Column: 12943_2020_1302_MOESM6_ESM.xlsx-Sheet1-Table_S1_KIRs_significant_differentially_expressed_in_cancers_compared_with_normal_samples
Caption: from Oncomine and ENCORI (The Encyclopedia of RNA Interactomes) (Additional file 1 and Table **S1**)  Additional file 6

Genes (9): BCL2, KIR2DL1, KIR2DL3, KIR2DL4, KIR2DS4, KIR3DL1, KIR3DL2, KIR3DL3, MCL1
Column: 12943_2020_1302_MOESM9_ESM.xlsx-Sheet1-Table_S4_Primers_for_qPCR
Caption: much higher in R/R AML samples among these three groups (Fig. 2d and Table **S4**)  Additional file 9

Paper: PMC7784307
